Source: Rummagene, which extracts columns of genes from supplementary tables. Genes are given as human symbols even where the study used another organism, and not in the table's order.

Genes (110): RALY, CDK7, TFDP2, COL1A2, AFF1, CAND1, CLYBL, ACYP1, ST6GALNAC1, NR5A1, LFNG, BNIP3, MRPL28, SPEF2, FOXN4, SLC39A11, CACNA1C, MOB1B, MTSS1, SYDE2, EIF2S2, TSNARE1, PPP3CA, GLRB, SMG6, DDX21, RAB11FIP3, LMAN1L, KIF27, CCDC141, GALE, PEX1, GYS1, KIAA0586, CDKN2B, SLC17A6, SPAG17, PRMT2, E2F6, NEK9, TMPRSS11E, TIMM9, ABHD12B, SYNPR, GBP5, GC, NDUFA9, NOD1, GPHRB, EIF2B2, AQP11, SFMBT2, MKLN1, CD28, BCL6B, RSF1, RABGAP1L, ZNF43, RNF213, NGEF, CUX2, VCL, WDR37, LETMD1, OR2V2, AGAP5, SKP2, TMEM266, NLGN1, MLH3, ANP32B, TMED10, PRIM2, RUFY3, PPP1R3A, C1QTNF3, KAT6B, PHACTR2, ZNF804B, PAK5, MUC17, INTS13, DPY19L4, WDR70, SDCBP2, KIFBP, SLC35G5, FBXO10, RBM48, MEST, PPP2R2D, CLNS1A, ETS1, PDK1, MAPKBP1, MIGA2, OSBPL10, PKDCC, MXD1, CNTN2, GNPNAT1, NDST3, SNRNP27, ZC2HC1C, DDX50, STOX1, FTL, KGD4, PYGL, HDHD5
Column: 41398_2020_765_MOESM2_ESM.xlsx-Table_S2_-_MAGMA_top_10-Table_S2_Top_10_most_associated_genes_identified_by_MAGMA_analyses
Caption: Full results for each phenotype are provided in Supplementary Figs. S1–3 and Supplementary Tables **S2**  Supplementary Tables S2-7

Genes (584): LMBRD2, RPL29, ZSCAN2, FXR1, MED30, MEI1, ABHD14B, H2AC18, DCBLD2, TARS2, ERP29, CILP2, VRK2, OTUD7B, PLEKHO1, TIPE2, TMEM116, RANBP3L, STAG1, EIF4G2, ZBTB7A, DNAJC19, ZNF101, ZG16, FLACC1, TIGD4, SGSM2, FBRS, AMBRA1, DNAJC18, MYL11, RFTN2, GRID2, ASPHD1, FOXG1, XRCC3, NDUFA6, MPP4, SNRK, RCCD1, CCDC150, ZNF660, HNRNPA0, VPS33A, TRAPPC6A, TUSC2, ETF1, DLC1, PDZD7, GDPD3, DMAP1, HSPE1-MOB4, ARL5B, GRM8, NADK2, CNBD1, IPCEF1, RSRC2, SMDT1, ELOVL3, MRPL28, TLR9, LNX2, NPRL2, MTURN, ANK3, GNG7, CTNNA1, RGS6, SLC6A5, MYADM, TAB1, KMT2E, ALKBH5, H6PD, ADAMTS10, MVP, HARBI1, VDAC2, C1orf56, INHBA, NSUN6, SLC39A8, ABCB9, GOLT1A, MMADHC, ZNF730, BCL11A, DGKZ, SLC23A1, PRMT3, WDR73, RIF1, PPRC1, DESI1, SRR, C1QTNF3, SUGP2, PLCL1, METRN, DDX55, APOBEC3C, SLC25A17, NFAM1, MTAP, NMUR2, ABCC4, BBS5, PRKCD, MSL2, FANCL, ZNF48, ANKRD44, EIF4E2, UNC45A, PPP1R13B, ERMARD, TRPM3, PAIP2, PPIG, TMEM115, ATPAF2, WDR82, TSSK6, ZNF14, MRM2, NEK6, DRC3, FOXL2, ATP6V0A2, BORCS8-MEF2B, SEPHS2, THYN1, SREBF1, ACTR1A, SFXN3, MCHR1, PHF7, YJU2, KMT5A, TWF2, GATAD2A, DRG2, NT5C2, OAZ1, TOM1L2, TRAK2, TLR10, SERPINF1, PPP1CC, RNF151, PBRM1, MPHOSPH9, KIF22, GBF1, PPM1H, LDB1, HSPE1, SATB2, ZNF572, MAP2K2, CLASRP, SBNO1, PI4KB, SKP2, SUMO1, FAM234A, HPS6, PTPRF, SGSM3, LHX2, LRFN5, CKB, PHF5A, DNAH1, KAT6B, TRMT9B, SFXN2, MDGA2, CHRNA5, GPR15, CTNNA2, ZSWIM6, ZNF706, KLHL38, CACNA1C, IMMP2L, ZNF555, BORCS7, HSPA9, NR4A1, CALHM3, HABP4, FKBP4, MAU2, RPS2, XPNPEP3, EGR1, TOB2, BLM, RAI1, IGSF9B, ARNT, AMPD3, ST13, STAB1, RBX1, CACNG6, ECM1, MARS2, ERCC8, NFIC, ADAMTS17, PCDH15, CLK1, RPEL1, KCTD18, NCAN, EXT1, MATR3, NRGN, LYPD6, IFT81, FZD8, ALPK3, NUDCD2, FAM180B, LRRN3, ATG101, GLYCTK, FASTKD1, IDI1, HYAL2, DNAH10, ADK, ENO1, JAM3, GTPBP1, BOLL, ADAMTS15, ZNF554, SAG, JAK1, EIF2B1, MAZ, EP300, SUGP1, TMOD4, PDCD11, POC1A, SF3B4, TNFRSF9, KDM4A, TMEM201, VCL, CXXC5, SPAG1, ZNF197, PEMT, ZBTB16, SORCS1, ZNF592, RMP64, SCNM1, SNAP91, NFATC2IP, KNTC1, BCO2, CD2BP2, INPP5D, SUFU, STARD6, KBTBD4, UBR3, PLET1, CHCHD1, MTSS1, LENG1, TDRD9, GID4, PAN3, ALAS1, RAB11FIP3, SIL1, KDM3B, CCDC92, METTL5, CCDC141, CALHM2, RFT1, TMEM237, ANO10, ACAD8, SPATA24, DPH1, KLC1, GLT8D1, CA14, RFXANK, RINT1, PTBP2, CACNB2, TYW5, LUC7L, MED8, BORCS8, GABRA1, PHETA2, GTF2H3, HIP1R, CSDC2, SGO2, MTMR11, GPN3, CNNM2, WFIKKN1, GNL3, AP3M1, TIGD1, ZC2HC1A, OGFOD2, TSR1, VPS45, DIMT1, PLPPR5, ARTN, TMEM184A, KLF3, C1orf210, CDC25C, KLHL23, INA, VAMP3, H3C14, XRCC6, MLXIP, EIF5, PPP1R16B, GIGYF2, CHRNA3, ZNF629, SNX31, CIART, BAP1, TEKTIP1, BLOC1S3, SPNS1, ADAMTS8, RFLNA, STIMATE, UBE2D2, GPR12, SLC45A1, SAMD8, PRR14, MAD1L1, MRPS28, SEMA3G, TCTN2, GABRG2, NAGA, MCRIP2, NR2C2AP, PUS1, ATP13A1, ZNF771, JSRP1, CYP17A1, ESAM, TCF4, WBP2NL, ATP5MK, CDC23, KDM2B, TOX, VWA5B1, PCGF6, MIEF1, MUSTN1, TACO1, SNX7, SFMBT1, SNX19, DUSP29, FLT1, ELOVL1, GRIN2A, HAPLN4, CLIP1, RXFP3, NUDT1, ZSWIM8, FES, REN, TAOK2, ATXN2L, MRC2, NDUFAF2, ANKRD9, ZCCHC8, SEC24C, MAT2B, CCDC62, TXNL1, DCT, NNAT, ZC3H7B, CYP2D6, DPYD, SRPK2, HMMR, PABPC1, SREBF2, CAPN15, WDR37, FZD7, CDK2AP1, CFAP210, ZNF774, HIRIP3, KCNN1, CUX2, AS3MT, SF3B1, PGAP1, CDKN2B, SNU13, SOX2, TRIM71, MTRFR, SLC39A13, VPS29, TTC14, ADGRL3, ZBED5, ARL3, POLR3H, WDR90, ST3GAL3, REEP2, CFLAR, PPM1M, ATP5MJ, CRYBG3, CSNK1G2, CASP8, CTSK, PLA2G2C, IPO11, TM6SF2, PITPNM2, SEZ6L2, PITX3, CCDC6, FOXL2NB, ALS2, TLCD3B, ITIH1, ZMYND10, NDUFB10, SEC11A, ADAMTSL3, CUEDC2, MYO15A, SLC68A1, STXBP6, ABHD5, ZBTB18, ATP2A1, LRRTM2, ALDH2, GRIA1, FAM216A, DNAJB7, NR1H3, SLC32A1, RILPL2, RWDD3, ADSL, COMTD1, GLRA1, CNTN4, TSNARE1, TSPAN9, GTPBP8, TMPRSS5, RASSF1, CMTM8, SMOC2, DRD2, CALHM1, C2orf69, ARMC6, ARFIP1, PROB1, NDUFA13, CDIPT, CNTNAP5, GRM3, L3MBTL2, YJEFN3, EEF2, NMB, PBX4, CACTIN, WDR7, MTIF3, DCP1B, COA8, TNFSF4, ZFYVE21, CLDND1, PHOSPHO2, TTC12, SPATS2L, C18orf54, POLR1D, NEURL1, SMG6, CYB561D2, RAVER2, NGEF, ANKRD46, ACO2, MSANTD2, DGKI, FTCDNL1, ELOVL7, RAI14, KISS1, PCCB, SLC39A3, AMACR, RBPJ, ORAI1, SNORC, RERE, VSIG2, H3C15, ZNF664, TBX6, LLGL1, CREB3L1, ACP2, RANGAP1, PDIA2, C10orf95, MARK3, PPP4C, MAPK3, ACTR5, WBP1L, DEPDC1B, H2AC19, IREB2, PACSIN3, GTF3A, TBC1D10B, TYW2, MEF2B, NUPR1, BZW1, ALDOA, ZNF492, YPEL3, TMEM219, CCDC134, SZT2, DENR, MON2, MLLT11, HDDC3, FBXL15, PFDN5, ITIH4, ZNF77, TLE6, PAK5, DYNLT2, STIMATE-MUSTN1, INO80E, FURIN, ARL6IP4, RAD9B
Column: 41398_2020_765_MOESM2_ESM.xlsx-Table_S3_-proiritizedGenes_FUMA-Unnamed_2
Caption: Full results for each phenotype are provided in Supplementary Figs. S1–3 and Supplementary Tables **S2**  Supplementary Tables S2-7

Genes (90): UGT3A2, MTIF3, ADGRL2, MALRD1, VWA5B1, SKP2, ADAMTS17, PRIMA1, MRC2, FAT4, FXN, AKR1D1, GRM8, ADGRL3, PAK5, CNBD1, MICAL2, TSNARE1, HNF1A, NFIC, TUSC1, STMN2, TRIM71, MRPL28, FAM3B, PLPPR4, MMP26, IPCEF1, PNPLA1, CHST8, MTSS1, SPATA31D1, TRIM2, TNFAIP6, RBPJ, PAN3, SLC39A11, FGF12, STXBP6, GRID2, IDO2, DLC1, JAK1, PRKN, LRRC4C, CHODL, DLGAP2, SNX31, ADK, GPR39, PACRG, MRPS22, NEK6, DPT, ZNF804B, FXYD2, GABRR3, SMOC2, XXYLT1, WDR37, ANK3, MEIS2, AKT3, PPM1H, VCL, ANO5, AGPAT3, CUX2, NOD1, VSTM1, CLDN10, GPAM, ABCC1, MPP4, SNTN, ATG101, METTL5, CACNA1C, CADM2, SFSWAP, SORCS1, EXT1, CSMD1, DNAH9, AUTS2, RGS6, CDC14B, CTNNA2, UNC13C, TRPM3
Column: 41398_2020_765_MOESM2_ESM.xlsx-Table_S4_-Independent_lead_SNPs-Unnamed_11
Caption: Full results for each phenotype are provided in Supplementary Figs. S1–3 and Supplementary Tables **S2**  Supplementary Tables S2-7

Genes (14): NADK2, PAN3, TSNARE1, DCP1B, GPN3, CLK1, ANK3, FAM216A, PPP1CC, CACNA1C, TMEM116, SNX7, TSPAN9, FKBP4
Column: 41398_2020_Article_765.nxml--Gene
Caption: gene association results from FUMA were compared across psychotic experiences and psychiatric disorders (Table **2**)  Gene-associations and gene-mapping results for overlapping genes across phenotypesn SNPsANK3Unreal visionsSchizophreniaCACNA1CCLK1DCP1BFAM216AFKBP4GPN3NADK2Unreal communicationsPAN3Perceptual aberrationsPPP1CCSNX7Unreal conspiracyTMEM116TSNARE1TSPAN9

Paper: PMC7062754
